Paper: PMC5575292
Source: Rummagene, which extracts columns of genes from supplementary tables. Genes are given as human symbols even where the study used another organism, and not in the table's order.

Column: 41467_2017_443_MOESM3_ESM.xls-supplementary_aloft_natcomm_tab-Supplementary_Data_2_ALoFT_predictions_for_de-novo_pLoF_variants_in_four_autism_studies
Caption: pLoF variants than male probands (Fig. 3a; p-value: 0.03; Wilcoxon rank-sum test). Supplementary Data **2**  Supplementary Data 2
Genes (67): ADAM33 AK1 ANK2 ANKRD55 ANO5 APH1A ATP1B1 BLTP2 CBX4 CDC42BPB CHD8 CILK1 CSDE1 CUL3 DHX15 DHX37 ECM2 EPB41L3 EPHB2 ETFB FAM8A1 FAM91A1 FREM3 IARS1 IQGAP2 ITGA5 KANK1 KIAA0232 KMT2C LARGE2 LRP2 LTN1 MPHOSPH8 MRPL48 MTMR12 NBPF9 NCKAP1 NFIA NR3C2 NRXN1 NUAK1 PDS5A POLRMT PPM1D PPP1R15B PRPF39 RAB2A RAD21L1 RELN RPS6KA3 RSRC1 S100G SCN2A SCUBE2 SELP SPMIP3 SUCLA2 SVIL SYTL3 THSD7A TRIP12 TSPAN17 UNC80 VIPAS39 WDFY3 ZNF292 ZNF594

Column: 41467_2017_443_MOESM6_ESM.xlsx-supplementary_aloft_natcomm_dat-Unnamed_8
Caption: indeed predicted to lead to disease with a recessive mode of inheritance (Supplementary Data **5**)  Supplementary Data 5
Genes (22): AKR1D1 ALDH6A1 CEP63 COL6A2 DNAI2 EXPH5 FLG GJB2 GJB4 GYS2 LIFR MYO3A ODAD2 OPA3 PNPLA1 SAG SAMD9 SLC24A1 TMC8 TRPM1 XDH ZBTB24
